Paper: PMC7458485
Gene lists read by software from the paper's tables and supplementary files (Rummagene). Names were converted to human gene symbols, whatever the organism studied; row order is not kept.

Column: nn0c03130.nxml--Unnamed_0
Caption: is shown in Table 1. Forward and reverse primers for qRT-PCR are shown in **Table 2**  Primer Sequences Used in qRT-PCRALPBMP2CaSRCOL1A1ERK1ERK2GAPDHIL-6Integrin β5Integrin β1JNK1JNK2NFκBOCNOSNOPNosterixPPARγPiezo1Piezo2RUNX2SMAD1SMAD5TNFαTRPATRPV1
Genes (15): BGLAP, BMP2, COL1A1, GAPDH, IL6, MAPK1, MAPK3, MAPK8, MAPK9, RUNX2, SMAD1, SMAD5, SP7, SPP1, TRPV1
